Paper: PMC6025799
Gene lists read by software from the paper's tables and supplementary files (Rummagene). Names were converted to human gene symbols, whatever the organism studied; row order is not kept.

Column: 13045_2018_Article_628.nxml--Identified_putative_target_mRNAs
Caption: IGF**2**  Target mRNAs of IGF2BP1eEF2CD44c-MycACTBIGF2PTENMDR1MAPK4PPP1R9BBTRCCTNNB1KRASPABPC1H19GLI1cIAP1RAPGEF2RPS6KA5RSK2PPME1ITGA6ETV6/RUNX1 mRNA (potential)GDF15RGS4PTGS2CDH1β-actinα-actininArp2/3TAUMKI67
Genes (24): ACTB MYC RPS6KA3 RGS4 PTGS2 CTNNB1 BTRC PABPC1 MKI67 CDH1 GLI1 KRAS MAPT CD44 IGF2 GDF15 BIRC2 RAPGEF2 ITGA6 PPME1 PPP1R9B PTEN RPS6KA5 MAPK4
